Paper: PMC12570142
Source: Rummagene, which extracts columns of genes from supplementary tables. Genes are given as human symbols even where the study used another organism, and not in the table's order.

Column: ci5c01606.nxml-3-Target
Genes (5): GBA1, PKM, NR1H4, MAPK1, CD1A
